Paper: PMC4329332
Source: Rummagene, which extracts columns of genes from supplementary tables. Genes are given as human symbols even where the study used another organism, and not in the table's order.

Column: all0069-1531-sd1.docx-0-Gene_Symbol
Caption: List of significantly regulated genes by S1P in ASM cells
Genes (87): HBEGF, NR1D1, GPR37, TGFB3, KRTAP4-12, MICAL2, SESN1, EYA1, SPATA13, KRTAP1-5, HMGCS1, JARID2, ATP8B1, ZBTB21, FOSB, EXOC6, NR4A3, DUSP5, BDH2, IFI27L2, CPN1, SH3RF1, PTPRE, SPRY2, GLI3, TRPC6, CASS4, CDC42EP3, ETS1, NT5DC3, CASP7, EHD1, KLF10, SESN2, MECOM, ALKAL1, PCDH7, SNX29, BDKRB1, SRF, PDCD1LG2, MAP3K8, EGR3, DGKH, DOT1L, PTGS2, PDLIM5, LPAR6, PLAUR, AURKA, RGCC, TNFAIP3, ALDH1B1, LRRC8C, ARL17A, NR4A1, RGS4, TXNIP, HIVEP1, SYBU, RIPOR2, DBP, SERPINB9, TBX5, SEMA7A, RGS2, EPHA4, CCDC71L, MAP2K3, FAM217B, FERMT2, GBP1, RUNX1T1, NPRL3, DHTKD1, GRAMD2B, BAD, TNFRSF12A, NEXN, NOCT, IER3, STK38L, HINT2, ATG101, PIK3R3, SERPINE1, SHROOM3
